Paper: PMC6739105 (part 4 of 20)
Gene lists read by software from the paper's tables and supplementary files (Rummagene). Names were converted to human gene symbols, whatever the organism studied; row order is not kept.

Column: aau4139_Table_S2.xlsx-CMCFinalOut-Unnamed_49
Caption: Table S2
Genes (2088): A2ML1, ABCA3, ABCB8, ABCD2, ABHD10, ABHD13, ABHD3, ABI2, ABLIM2, ABRA, ABT1, ABTB2, ACAD9, ACBD3, ACOX1, ACP1, ACSF2, ACSL6, ACTN4, ACTR1A, ACVR1B, ACYP2, ADCY5, ADGRA3, ADGRG1, ADGRV1, ADH5, ADO, ADPGK, ADRM1, AEBP2, AFAP1, AFG2A, AFG2B, AFMID, AFTPH, AGFG1, AGGF1, AGPAT1, AGPAT3, AGPAT5, AHCTF1, AHCYL1, AHNAK, AIF1, AIFM3, AIMP1, AK4, AK5, AKAP19, AKIRIN1, AKT3, ALDH1A3, ALDH1B1, ALDH4A1, ALDOA, ALG11, ALKBH2, ALKBH6, ALYREF, AMFR, AMMECR1L, AMN1, AMZ2, ANAPC1, ANAPC10, ANKFY1, ANKRD13B, ANKRD28, ANKRD29, ANKRD31, ANKRD40, ANKRD52, ANKZF1, ANO10, ANO4, ANO5, ANO6, ANP32A, ANTXR1, ANXA2, ANXA6, AOPEP, AP1G1, AP1G2, AP1S3, AP2A1, AP2A2, AP2M1, AP3B1, AP3M1, APBB1, APCDD1, APEH, APH1B, APIP, APLF, APOD, APOO, APPL1, APRT, APTX, AQP1, AQP4, AR, ARF4, ARFGAP2, ARFIP2, ARGLU1, ARHGAP1, ARHGAP26, ARHGAP29, ARHGAP35, ARHGAP39, ARHGAP42, ARHGDIA, ARHGDIG, ARHGEF25, ARHGEF9, ARID5B, ARIH1, ARIH2, ARL3, ARL4C, ARL5A, ARL5B, ARL6IP1, ARL6IP6, ARL8A, ARMC8, ARMCX6, ARPC2, ARPC4, ARPC5L, ARPP19, ARPP21, ARRB1, ARRB2, ARSK, ART3, ASPNAT, ASPRV1, ASRGL1, ATCAY, ATF4, ATF6B, ATF7IP, ATG7, ATG9A, ATL3, ATMIN, ATOH8, ATP13A2, ATP1A1, ATP1B1, ATP2A2, ATP2B2, ATP5MC1, ATP5MF, ATP5MJ, ATP5PD, ATP5PF, ATP6V0C, ATP6V0D1, ATP6V1B2, ATP6V1C1, ATP6V1E1, ATP6V1G1, ATP6V1G2, ATPAF1, ATXN10, ATXN2L, ATXN7L3B, AURKAIP1, AUTS2, B4GALT2, B4GALT6, BAALC, BACH1, BAG4, BAG5, BANF1, BASP1, BBLN, BBS2, BBS9, BCAP31, BCL10, BCL2L1, BCL2L2, BCR, BECN1, BEGAIN, BET1L, BEX3, BICD1, BIVM, BLCAP, BMERB1, BMI1, BMPR2, BOK, BOLA3, BPTF, BRD3, BRD3OS, BRINP3, BRK1, BRMS1, BRSK1, BRWD1, BRWD3, BSN, BTBD8, BTRC, C11orf58, C12orf76, C14orf119, C19orf25, C1QL2, C1QL3, C1R, C1orf115, C2CD2, C2CD3, C2CD4C, C2CD4D, C2orf69, C4orf50, C4orf54, C5orf24, C6orf47, C9orf72, C9orf78, CA4, CAB39, CACHD1, CACNA1E, CACNB3, CACNB4, CACUL1, CADM3, CADPS, CALB2, CALM1, CALM2, CALM3, CALR, CAMK2G, CAMK2N1, CAMKV, CAMLG, CAP1, CAPN2, CAPS2, CAPZA2, CARNS1, CASD1, CASP3, CAVIN4, CBR1, CBR4, CBS, CBX3, CBX6, CCDC112, CCDC126, CCDC138, CCDC180, CCDC186, CCDC3, CCDC43, CCDC50, CCDC57, CCDC7, CCDC71L, CCDC90B, CCK, CCNG2, CCNL1, CCNYL1, CCS, CCSER1, CCT2, CCT5, CCT6A, CCT8, CD14, CD2BP2, CD34, CD47, CDC40, CDC42BPB, CDC42SE1, CDH11, CDH2, CDK5, CDK5R1, CDKL2, CDKN2AIP, CDKN2D, CDO1, CDYL2, CEBPZ, CELF1, CEND1, CENPC, CEP131, CEP170, CEP290, CEP97, CERKL, CERS2, CETN3, CFAP36, CFL1, CFL2, CHAF1A, CHAMP1, CHCHD4, CHD2, CHD3, CHIC1, CHKA, CHMP1B, CHMP6, CHN1, CHP1, CHRM2, CHRM3, CHRM4, CHRNB1, CHST11, CHUK, CIAO1, CIPC, CIZ1, CKAP5, CKB, CKMT1A, CKS1B, CLASP2, CLDN5, CLIP1, CLK3, CLMN, CLOCK, CLSTN1, CLSTN2, CLTB, CLTC, CMBL, CMPK1, CMTM4, CNBP, CNIH2, CNKSR2, CNOT6L, CNOT9, CNST, CNTN4, CNTN6, COA3, COA5, COA7, COL15A1, COL27A1, COL3A1, COL5A2, COLEC12, COMMD7, COP1, COPB2, COPG1, COPRS, COPS3, COPS6, COPS8, COPS9, COQ10A, COQ8A, CORO6, COX5A, COX8A, COXFA4, CPSF2, CREB3L2, CREBRF, CREBZF, CREG1, CREG2, CRIM1, CRTC3, CSDC2, CSE1L, CSF2RA, CSGALNACT2, CSNK1A1, CSRNP3, CSRP1, CSTF3, CTDSP2, CTDSPL2, CTNNB1, CTR9, CTSF, CTSL, CUL4A, CUL5, CUX1, CWC15, CWC27, CXXC1, CXXC4, CXXC5, CYB561D1, CYB5R1, CYC1, CYCS, CYP4F11, CYP7B1, CYRIA, DAG1, DAGLA, DBNDD2, DBNL, DCAF16, DCAF8, DCLK3, DCPH1, DCTN1, DCTN3, DCTN5, DCUN1D2, DCUN1D3, DDB1, DDOST, DDRGK1, DDX21, DDX3X, DDX42, DEAF1, DEDD2, DENND2A, DENND2B, DENND4A, DENND5B, DFFA, DGKB, DGKZ, DHX30, DHX9, DIAPH2, DIPK1A, DIPK1C, DIRAS1, DIXDC1, DLG2, DMTN, DMXL1, DNAH14, DNAJB14, DNAJC18, DNAJC19, DNAJC21, DNAJC24, DNHD1, DOCK1, DOK6, DPY19L3, DPYD, DRAXIN, DRD1, DRD5, DRG1, DUS1L, DUSP11, DUSP15, DUSP7, DUSP8, DUT, DYNC1I1, DYNLL2, DYNLRB1, DYRK3, E4F1, ECI1, ECI2, ECSCR, EEF2, EEIG2, EFCAB14, EFNA5, EGFL7, EGLN1, EHMT1, EHMT2, EI24, EID1, EIF1, EIF2B5, EIF2S1, EIF3B, EIF3F, EIF3K, EIF4G2, EIF5A2, ELAVL4, ELFN2, ELOVL6, ELP2, ENAH, ENO4, ENOSF1, ENTPD3, ENTPD4, EP400, EPHB1, EPHX4, EPM2AIP1, EPRS1, EPS8, ERBB4, ERICH3, ERVMER34-1, ESD, ETF1, ETNK1, ETNPPL, ETS2, ETV5, EWSR1, EXOG, EXPH5, EXT2, EXTL2, F2R, F8, FAABTP, FADS1, FADS2, FAF1, FAM107A, FAM110C, FAM131A, FAM131B, FAM133A, FAM161A, FAM162B, FAM163B, FAM171A1, FAM171B, FAM177A1, FAM199X, FAM204A, FAM20C, FAM220A, FAM228B, FAM53B, FAM89B, FAM8A1, FAM91A1, FAN1, FANCB, FAR1, FARSA, FASTKD5, FAT3, FAU, FBXL18, FBXO21, FBXO25, FBXO33, FBXO41, FBXO44, FBXW5, FDX2, FEM1B, FEZ1, FGF2, FHDC1, FHIP2A, FIS1, FKBP2, FLOT1, FLOT2, FLRT3, FMN1, FMN2, FNDC5, FOXJ3, FRAT2, FRMD3, FRMPD4, FRRS1L, FRS2, FSTL1, FUBP1, FUNDC2, FUT1, FUT9, FYCO1, FYRD1, G3BP1, G3BP2, GABBR1, GABRB3, GABRG1, GALNT10, GALNT11, GALNT17, GALNT9, GALT, GAPDH, GAS6, GATAD1, GATAD2B, GATD1, GATD3, GBP4, GCC1, GCNT1, GCNT4, GDI1, GET1, GET3, GHITM, GIGYF1, GLOD4, GMFB, GNG2, GNG4, GNL1, GNS, GOLGA2, GOLGA7B, GOLIM4, GOLM2, GOT2, GPAA1, GPBP1L1, GPCPD1, GPD1, GPHN, GPM6A, GPN2, GPN3, GPR12, GPR137, GPR137C, GPR162, GPR176, GPR183, GPX3, GRAMD1C, GRAMD2B, GRINA, GRM3, GRM5, GRM8, GRPEL2, GSPT2, GSTA4, GSTK1, GSTO1, GTF2A1, GTF2E2, GTF2F1, GTF3C6, GTPBP8, GUCY1A2, GUK1, GULP1, GYG1, H2AC6, H2BC12, H2BC13, H2BC15, H4C3, H4C8, HACD2, HADHB, HAX1, HCFC1, HCLS1, HCN1, HDAC11, HDGF, HDGFL3, HDIP1, HECTD2, HECTD4, HELZ, HERC4, HES6, HGS, HIGD1A, HIKESHI, HMGB1, HMGB2, HMGN1, HMGN2, HMGN4, HNRNPA0, HNRNPAB, HNRNPDL, HNRNPF, HNRNPH1, HNRNPLL, HNRNPU, HNRNPUL2, HOPX, HPRT1, HPSE2, HR, HRH1, HS2ST1, HS6ST2, HS6ST3, HSBP1, HSD11B1L, HSD17B11, HSPA12A, HSPA13, HSPA4, HSPB8, HTR1F, HTRA1, IARS1, IBA57, ICE1, ID1, IER3IP1, IER5, IFT122, IFT70B, IGF1R, IGFBP6, IGIP, IGSF8, IL17RC, IL1RAP, IL1RAPL1, ILF2, IMP4, IMPDH2, INA, ING1, INO80, INSIG1, INTS14, INTU, IP6K1, IP6K3, IPO7, IQSEC1, IRAK1, IRF2BP1, IRF2BP2, IRF5, IRF7, IRGQ, ISLR2, ITFG1, ITGB1, ITGB8, ITM2B, ITPKA, ITPRID2, ITSN1, JAK1, JAKMIP1, JAKMIP2, JCAD, JPH3, JPT1, JTB, JUN, JUP, KAT6B, KAT7, KBTBD11, KBTBD3, KCNA2, KCNA6, KCNAB3, KCNB1, KCNC2, KCNC3, KCND2, KCND3, KCNG3, KCNH1, KCNH3, KCNIP4, KCNJ10, KCNJ12, KCNJ6, KCNJ9, KCNK1, KCNK3, KCNK9, KCNMA1, KCNMB2, KCNMB4, KCNQ5, KCNS1, KCNV1, KCTD15, KCTD20, KDM2A, KDM6A, KIAA1328, KIAA1586, KIF13A, KIF19, KIF1A, KIF21A, KIF3A, KIFBP, KLF13, KLF16, KLHDC1, KLHDC2, KLHL11, KLHL15, KLHL21, KLHL9, KLK6, KLK7, KPNA2, KRT10, KRT222, KSR2, L1CAM, L3MBTL3, LAMB3, LAMP1, LAMTOR4, LANCL2, LANCL3, LARGE1, LARP1B, LAYN, LCMT1, LCOR, LCORL, LDB2, LEMD3, LENG8, LHFPL6, LINGO2, LMAN2, LMBRD2, LMLN, LMO4, LMTK2, LNPK, LONRF1, LONRF2, LONRF3, LOXHD1, LPAR1, LPCAT4, LPL, LRP10, LRP8, LRRC28, LRRC47, LRRC4C, LRRC55, LRRC73, LRRC8D, LRRK1, LRRK2, LSM1, LSM2, LSM3, LTAP1, LTBP3, LTN1, LUZP1, LY6H, LYNX1, LYPLAL1, LYRM4, LYST, LZIC, MACIR, MAF, MAF1, MAFB, MAFG, MAGED1, MAGED2, MAGOH, MAK16, MALSU1, MAMDC2, MAN2A2, MAN2C1, MAP1A, MAP1LC3B, MAP2K1, MAP3K12, MAP3K2, MAP4K2, MAP6, MAP7, MAP9, MAPK8IP3, MAPKAPK2, MAPT, MARCHF1, MARF1, MARS1, MARS2, MAU2, MB21D2, MBP, MBTPS1, MC4R, MCM3AP, MCRIP1, MCRS1, MDM2, MECP2, MED16, MED19, MED21, MED6, MED9, MEGF11, MESP1, METTL23, METTL9, MEX3C, MFHAS1, MFN1, MFSD2A, MFSD6, MGAT5B, MIA3, MIB2, MICOS10, MICOS13, MICU3, MID1IP1, MIEF2, MIER3, MIMS1, MINDY3, MIS12, MITD1, MKRN1, MLF1, MLLT11, MLLT3, MNS1, MOAP1, MOB1B, MOCS2, MORC3, MORF4L1, MORF4L2, MPDU1, MPHOSPH8, MR1, MRAS, MRFAP1, MRO, MROH1, MRPL20, MRPL33, MRPL49, MRPL58, MRPL9, MRPS18B, MRPS6, MRTFA, MRTFB, MSI2, MSRB2, MSTN, MT1F, MT1X, MTA2, MTCH1, MTCL2, MTFP1, MTRF1L, MTX3, MVD, MXRA7, MYG1, MYH10, MYL6B, MYO10, MYO18A, MYORG, MYRIP, MYT1L, MZT1, N4BP3, NAA16, NAA20, NAB2, NACC2, NALF1, NAP1L1, NAP1L3, NAP1L5, NAPEPLD, NAV1, NCBP1, NCEH1, NCOA6, NCOR1, NCOR2, NCR3LG1, NDUFA13, NDUFB1, NDUFB6, NDUFB8, NDUFC2, NDUFS2, NDUFS3, NDUFS5, NDUFV1, NECAB1, NECAB3, NEGR1, NEIL1, NELFE, NELL1, NEMP2, NETO1, NETO2, NEU3, NEUROD1, NEUROD6, NF1, NFASC, NFATC1, NFIA, NFU1, NGRN, NHLRC3, NHSL1, NIM1K, NIPA1, NIPA2, NKAIN3, NKAPD1, NKRF, NKX6-2, NMNAT2, NMNAT3, NMT1, NNMT, NOL9, NOLC1, NONO, NOP9, NOS1AP, NOTCH1, NOTCH2, NOVA1, NPAS2, NPAS3, NPAT, NPEPPS, NPIPB13, NPL, NPLOC4, NPM2, NPTN, NPTXR, NQO1, NR2F1, NRAS, NRBP2, NRSN1, NSA2, NSD1, NSDHL, NSG1, NSUN3, NT5C1A, NT5M, NTAQ1, NTMT1, NTNG2, NTRK3, NUDCD2, NUDT11, NUDT14, NUDT16, NUDT21, NUDT4, NUDT6, NUDT9, NUMA1, NVL, OAZ2, OCIAD2, OGT, OLIG2, OPA1, OPALIN, OPCML, ORAI2, ORC3, ORMDL3, OS9, OSBP2, OST4, OSTF1, OTUB1, OTUD1, OTUD4, OVCH1, OXA1L, OXNAD1, OXR1, OXSR1, P4HTM, PA2G4, PABIR2, PACS2, PACSIN3, PAN2, PANK1, PANK2, PAPSS1, PAQR3, PAQR6, PAQR8, PARD3, PARM1, PARP1, PARP8, PARP9, PAXX, PCBP2, PCCA, PCDH8, PCDHAC2, PCDHGC3, PCDHGC4, PCGF5, PCLO, PCP4, PCP4L1, PCSK2, PCYT2, PDCD11, PDCD6IP, PDE1A, PDE2A, PDE4B, PDE4DIP, PDE7B, PDGFRA, PDIK1L, PDLIM5, PDP1, PDZD8, PEA15, PEAK1, PEG10, PELI1, PENK, PER1, PEX2, PFAS, PFDN6, PFKFB3, PGAP1, PGAP3, PGAP4, PGBD4, PGBD5, PHAF1, PHAX, PHB1, PHB2, PHC3, PHF20L1, PHKG1, PHLDB2, PHYHIPL, PI4K2A, PI4KA, PI4KB, PIAS3, PIGG, PIGO, PIK3R4, PIN1, PIP4K2A, PIP4P2, PITPNA, PITPNB, PJA1, PKD2, PKDCC, PKIG, PLA2G6, PLAA, PLAAT4, PLAAT5, PLCB1, PLCD3, PLCG2, PLCL2, PLEKHF2, PLEKHG5, PLIN1, PLOD2, PLPBP, PLPP3, PLPP5, PLPPR4, PLXNB1, PMP2, PNMA1, PNMA2, PNMA3, PNMA6F, PNMA8A, PNOC, PNP, PNPLA7, PNPLA8, PNRC1, PNRC2, POLD4, POLE3, POLR2A, POLR2G, POLR2K, POLR3D, POMGNT2, POU2F1, POU3F3, PPARGC1B, PPFIA3, PPIA, PPID, PPIL1, PPIP5K1, PPIP5K2, PPM1B, PPM1K, PPM1L, PPP1CA, PPP1CC, PPP1R15B, PPP1R1B, PPP1R2, PPP1R26, PPP1R9A, PPP2R2D, PPP3CA, PPP3R1, PPP4R2, PPT1, PRCC, PRCD, PRCP, PRDM10, PRDX1, PRDX2, PRDX3, PREPL, PRIMA1, PRKAA2, PRKAR1B, PRKCSH, PRKRA, PRMT3, PRNP, PRPF19, PRPF38A, PRPF38B, PRPF40A, PRPF8, PRR14L, PRRC2A, PRRT2, PRSS35, PSAP, PSD2, PSENEN, PSMA1, PSMA5, PSMB2, PSMB7, PSMB9, PSMC2, PSMD1, PSMD12, PSMD2, PSMD4, PSMF1, PTCHD1, PTCHD4, PTDSS1, PTH1R, PTK2, PTMA, PTP4A2, PTPN11, PTPRD, PTPRJ, PTPRO, PTRH2, PTRHD1, PTTG1IP, PUF60, PXDC1, PYDC1, PYGO2, PYURF, QARS1, QTRT1, R3HDM2, RAB11B, RAB1A, RAB1B, RAB24, RAB26, RAB28, RAB2B, RAB31, RAB33B, RAB40B, RAB40C, RAB4A, RAB8B, RABL3, RAC1, RACGAP1, RACK1, RAD21, RAD23A, RAD23B, RAD54L2, RAF1, RALGAPA2, RALGDS, RALGPS1, RALYL, RAN, RANBP2, RAP1B, RAPGEF5, RASA2, RASEF, RASGEF1A, RB1, RBBP4, RBFOX3, RBM12B, RBM17, RBM20, RBM33, RBPJ, RCAN1, RCAN2, REEP2, REEP3, RELL2, RELN, REPS2, RER1, RESF1, RETREG2, RFK, RFX7, RGMA, RGMB, RGPD8, RGS6, RGS7BP, RHBDL3, RHOB, RHOBTB3, RHOC, RHOQ, RIC8A, RIMKLA, RIMKLB, RIT2, RMND5B, RND1, RNF103, RNF11, RNF111, RNF139, RNF144A, RNF150, RNF157, RNF169, RNF180, RNF181, RNF20, RNF38, RNF41, RNF5, RNPC3, RNPS1, ROBO2, RPA1, RPE, RPF2, RPL26, RPL27A, RPL36A, RPL38, RPL39, RPL8, RPLP2, RPN1, RPN2, RPRD2, RPS18, RPS19BP1, RPS21, RPS27, RPS3A, RPS6KA3, RPS6KL1, RPS7, RRAGA, RRAGC, RRP1, RRP8, RSPO3, RSU1, RTKN2, RTL6, RTN1, RTN3, RTN4RL1, RTN4RL2, RTP5, RUSC1, RUVBL2, RXRB, RYBP, RYK, S1PR1, S1PR5, SACM1L, SAFB, SALL3, SAMD1, SAMD4B, SAMD5, SAMD8, SAMTOR, SANBR, SAP18, SAP30, SAV1, SBF2, SCAF1, SCAF11, SCAI, SCAMP4, SCAND1, SCARA3, SCARB2, SCG5, SCN1A, SCN2B, SCN3A, SCN3B, SCN4B, SCN9A, SCRG1, SCRN3, SCYL1, SDAD1, SDC2, SDHAF3, SEC11C, SEC24D, SEC31A, SECISBP2, SECISBP2L, SELENOF, SELENOM, SELENOT, SELENOW, SEMA4A, SEMA4B, SEMA4D, SEMA6B, SEPTIN10, SEPTIN2, SEPTIN8, SERBP1, SERINC3, SERPINE3, SERTAD3, SERTM1, SESN3, SETD2, SETD3, SETD7, SEZ6L2, SF1, SF3A3, SF3B3, SF3B4, SFMBT1, SFPQ, SGCB, SH2B1, SH2D5, SH3BP5L, SH3GLB2, SH3PXD2B, SH3RF2, SHANK2, SHISA9, SHISAL1, SHPRH, SHROOM3, SIAH2, SIGLEC10, SIK2, SIK3, SIN3A, SIN3B, SIPA1L1, SIRPA, SIVA1, SKIDA1, SLC15A2, SLC16A14, SLC16A7, SLC17A8, SLC22A24, SLC22A25, SLC22A3, SLC24A2, SLC25A22, SLC25A25, SLC25A4, SLC25A44, SLC25A6, SLC30A1, SLC35A1, SLC35A5, SLC35D1, SLC35E3, SLC35F1, SLC36A4, SLC38A2, SLC39A1, SLC39A10, SLC39A12, SLC3A2, SLC41A2, SLC43A2, SLC48A1, SLC4A10, SLC4A1AP, SLC4A2, SLC50A1, SLC5A3, SLC60A1, SLC6A17, SLC6A20, SLC7A10, SLC7A11, SLC8A1, SLC9A6, SLIT1, SLIT3, SLITRK1, SLITRK4, SLITRK5, SLTM, SMAD3, SMARCC1, SMARCC2, SMG1, SMG5, SMG7, SMG8, SMIM10, SMIM15, SMIM20, SMIM43, SMOC1, SMURF1, SNN, SNORC, SNRNP25, SNRNP48, SNRPA1, SNRPC, SNRPD1, SNX12, SNX14, SNX2, SNX27, SOD1, SON, SORL1, SORT1, SOWAHA, SOX2, SP1, SP3, SPACA9, SPARCL1, SPART, SPATA6, SPECC1, SPINDOC, SPINT2, SPIRE1, SPOCK3, SPOUT1, SPRED1, SPRY1, SPRY3, SPRYD3, SPTAN1, SPTBN4, SPTSSA, SPTSSB, SPTY2D1, SQSTM1, SREBF2, SRFBP1, SRGAP2B, SRRM2, SRSF2, SSBP2, ST8SIA3, STAMBPL1, STARD9, STAT3, STAT4, STAT5B, STEAP2, STIP1, STK38L, STK40, STMN3, STOML2, STOX2, STRIP1, STRN3, STT3B, STUM, STX6, SUCLA2, SUCLG1, SUCLG2, SUGT1, SULT1C4, SUMF1, SUMO2, SUPV3L1, SURF4, SUZ12, SV2B, SVOP, SWAP70, SYMPK, SYNGAP1, SYNJ2BP, SYNPO, SYTL2, SZT2, TAB3, TACC1, TAF13, TAF5L, TAFA2, TAFA5, TANGO2, TAPBP, TAPT1, TARS3, TATDN2, TBC1D2B, TBC1D31, TBC1D4, TBC1D9B, TBCA, TBCK, TBK1, TBKBP1, TBR1, TCAF2, TCEA1, TCEA2, TCEAL1, TCF25, TCF4, TCF7L2, TCIM, TDRP, TEAD1, TECPR1, TECPR2, TEDC1, TENM2, TENM3, TERF1, TESPA1, TET3, TFCP2L1, TFDP1, TGOLN2, THAP11, THAP2, THAP4, THAP5, THAP7, THBD, THEMIS, THOC7, THOP1, THRA, THRB, THYN1, TIAM1, TIAM2, TIMM17A, TIMM8B, TIPARP, TLCD3B, TLCD4, TLCD5, TLE1, TLK1, TLK2, TLN2, TLR2, TLR4, TLR7, TM2D3, TMBIM6, TMCC2, TMCO1, TMED10, TMED4, TMED9, TMEM106C, TMEM116, TMEM121B, TMEM127, TMEM130, TMEM132D, TMEM141, TMEM144, TMEM147, TMEM167A, TMEM167B, TMEM170A, TMEM170B, TMEM178B, TMEM192, TMEM200A, TMEM200B, TMEM200C, TMEM219, TMEM222, TMEM263, TMEM278, TMEM41B, TMEM64, TMEM65, TMEM70, TMEM87A, TMF1, TMOD3, TMSB15B, TMTC3, TMX2, TNFAIP2, TNIK, TNIP1, TNIP2, TOB1, TOB2, TOM1L2, TOMM20, TOP1, TOP6BL, TOPORS, TOR1AIP1, TOR1AIP2, TP53BP2, TPK1, TPP1, TPPP3, TPRA1, TPRN, TRANK1, TRAP1, TRAPPC1, TRAPPC10, TRAPPC11, TRAPPC2, TRAPPC6B, TRAPPC8, TRIB1, TRIM27, TRIM32, TRIM39, TRIM59, TRIP12, TRMO, TRMT112, TRMT5, TRMT61A, TRRAP, TRUB1, TSC22D3, TSC22D4, TSN, TSNARE1, TSPAN3, TSPAN5, TSPAN7, TSPYL2, TSPYL5, TSSC4, TSTD1, TTC21A, TTC3, TTC4, TTC6, TTC7B, TTPA, TTPAL, TTYH3, TUB, TUBA1A, TUBA8, TUBB, TUBGCP4, TUFM, TVP23B, TWF1, TWSG1, TXN, TXNRD1, U2SURP, UBA3, UBAP1, UBAP1L, UBASH3B, UBB, UBE2E1, UBE2H, UBE2N, UBE2O, UBE2QL1, UBE2V2, UBE3D, UBP1, UBQLN2, UBTD1, UBTD2, UBXN1, UBXN2B, UFM1, UGP2, UGT8, ULK3, UMAD1, UNC119B, UNC80, UPF2, UPP1, UQCRB, UQCRFS1, UQCRH, UQCRQ, URB2, UROD, USP1, USP10, USP12, USP19, USP20, USP30, USP38, USP39, USP47, USP49, USP5, USP7, USPL1, UTP14C, UVRAG, VAMP1, VAMP2, VASN, VAT1L, VBP1, VCP, VCPIP1, VDAC1, VDAC2, VKORC1, VMA21, VPS11, VPS13A, VPS26A, VPS26B, VPS26C, VPS37A, VPS39, VPS45, VPS8, VSNL1, VSTM2B, VSTM5, VXN, WASF2, WASHC5, WBP2, WDR17, WDR19, WDR26, WDR43, WDR45, WDR45B, WDR73, WDR82, WDR86, WDR89, WIPF2, WIPI2, WLS, WNK3, WRN, WWC2, XKR4, XPA, XPC, XPNPEP3, XPO4, XPO6, XPO7, XPOT, XPR1, XRCC6, XRRA1, XTBD1, YAP1, YIF1B, YIPF3, YME1L1, YOD1, YTHDF2, YWHAG, YWHAH, YWHAQ, YWHAZ, ZBED5, ZBED6, ZBED8, ZBTB10, ZBTB18, ZBTB2, ZBTB34, ZBTB39, ZBTB4, ZBTB47, ZBTB5, ZBTB7A, ZBTB7B, ZC3H18, ZC3H6, ZC4H2, ZCCHC18, ZCCHC24, ZCCHC7, ZDBF2, ZDHHC16, ZDHHC17, ZDHHC20, ZDHHC22, ZDHHC5, ZDHHC9, ZER1, ZFP1, ZFP14, ZFP36L1, ZFPM2, ZFTA, ZFYVE9, ZHX1, ZIC1, ZMAT1, ZMAT3, ZMYM3, ZNF107, ZNF140, ZNF141, ZNF148, ZNF160, ZNF189, ZNF197, ZNF219, ZNF24, ZNF254, ZNF28, ZNF281, ZNF287, ZNF30, ZNF32, ZNF329, ZNF33A, ZNF33B, ZNF35, ZNF354A, ZNF358, ZNF382, ZNF383, ZNF391, ZNF398, ZNF41, ZNF417, ZNF418, ZNF420, ZNF43, ZNF432, ZNF442, ZNF449, ZNF460, ZNF461, ZNF471, ZNF483, ZNF493, ZNF507, ZNF518B, ZNF521, ZNF527, ZNF529, ZNF540, ZNF544, ZNF550, ZNF555, ZNF583, ZNF585B, ZNF594, ZNF598, ZNF627, ZNF641, ZNF652, ZNF655, ZNF664, ZNF675, ZNF680, ZNF700, ZNF704, ZNF708, ZNF711, ZNF740, ZNF747, ZNF75A, ZNF773, ZNF776, ZNF780A, ZNF789, ZNF791, ZNF792, ZNF841, ZNF892, ZNHIT2, ZSCAN18, ZSWIM5, ZXDA
